Paper: PMC8626206
Gene lists read by software from the paper's tables and supplementary files (Rummagene). Names were converted to human gene symbols, whatever the organism studied; row order is not kept.

Column: main.nxml--Protein
Caption: and classified them into three groups: (1) ‘cytokine’, (2) immune related’, or (3) 'other’ (**Table 1**)  Top 50 elevated plasma proteins in COVID-19 infected patientsSCARB2SIGLEC1CTSOCXCL10GRNLAG3CCL8IFNL1LAMP3CSF1TCN2CLEC6AANGPTL1LGALS9CD300ETNFSF10IL15CD14EBI3_IL27CX3CL1LGMNCLEC4CTINAGL1CRLF1PTX3C1QALILRA5IL18BPTNFHMOX1IL18R1ENTPD6VWA1ESM1DLL1TNFSF13BFOLR2GAS6LILRB4SEMA3FSIGLEC5TNFSF13TPP1ENTPD5SMOC1BST2FSTVCAM1VSIG4CD74
Genes (49): IFNL1 IL18BP TNF VSIG4 FST CRLF1 TNFSF10 LILRB4 VWA1 ENTPD5 SIGLEC5 CCL8 CLEC6A CD74 ESM1 CX3CL1 LILRA5 ANGPTL1 SMOC1 TNFSF13B BST2 CXCL10 TCN2 SCARB2 ENTPD6 CTSO TINAGL1 C1QA LGMN TNFSF13 IL15 GAS6 CD300E LAG3 SIGLEC1 GRN HMOX1 SEMA3F TPP1 FOLR2 CLEC4C IL18R1 VCAM1 LAMP3 LGALS9 DLL1 PTX3 CSF1 CD14

Column: mmc10.xlsx-TableS8-Table_S8_Differentially_expressed_proteins_between_the_two_groups
Genes (349): PILRB CDNF ITIH3 ERBB4 AOC3 NPDC1 SCLY FCN2 PTS CTSB CCL14 GALNT10 SDC1 MCFD2 CXCL11 VCAM1 NECTIN4 SLAMF8 GSTA3 AGXT ART3 AXL ENTPD6 FOLR2 IL6ST NEFL FSTL3 RARRES2 DCXR THBD ICAM5 IFNGR1 ACVRL1 GFAP CHRDL1 IGFBP3 CD99L2 CD27 RNASET2 TREM2 CRIP2 SPINK1 CD48 JAM2 ANXA10 HAVCR2 GSTA1 GPR37 TFPI CTSD TIMP3 COL18A1 CDHR2 NT5E SEMA7A RBP5 STC1 ENAH SMPD1 CSF1 MSR1 TFF3 EFNA4 TNFRSF13B DPT CPA1 TCN2 MMP3 B4GALT1 IL12B CRIM1 IFNG ASGR1 SCARF2 TNFRSF14 WFDC2 KRT18 REG1B VSIG4 DLL1 SIGLEC5 PTGDS GZMA CDCP1 CANT1 NTRK3 C2 FABP4 CD300C TIMP4 PRSS8 CKAP4 COLEC12 ACE2 BST2 PAMR1 ADGRE2 CD300E TNFRSF12A PDGFRA TNFRSF19 CEACAM1 TIMP1 LCN2 ADAM23 IGFBP6 MERTK NECTIN2 GGT1 DKK3 HAVCR1 TXNDC15 CD163 SPON2 NOS3 CREG1 ANPEP NRP1 BLMH ACY1 TNFRSF8 PLA2G15 LAIR1 REG4 LRP11 PILRA IL15 MDK CCL18 NAAA CLMP IGSF8 CD79B RELT MARCO AGRN SIGLEC1 CSTB F9 CTSF IL5RA LY9 MSTN LGALS1 RSPO3 CDH2 SIRPB1 TNFRSF10B GUCA2A PIK3IP1 IGF2R CES1 VWA1 FAS AMBP MUC13 GBP4 L1CAM EZR CCL7 BCAM CLEC6A CCL27 TPP1 CST3 TNFRSF21 ACTA2 ANGPTL7 SULT2A1 TNFRSF1A KYAT1 LY6D NCAM1 NID1 COL9A1 CLEC7A CD302 TNF ADGRB3 CD46 CD14 ALDH1A1 SORT1 SMOC1 TGFBR2 ERBB2 CXCL9 ESM1 IL4R SLITRK6 FLT3LG HLA-E LILRB4 ENPP7 TNFRSF11A TFF2 CTSL TNFRSF11B DDC LAG3 CTRB1 ROR1 FAM3C RTN4R NCS1 TYMP ARSA HMOX1 ITGA5 ICAM1 LTBP2 LILRA5 IGFBPL1 SPINT1 ITGB1 IL10 LGALS4 FOLR1 IL1RN TGFBI CD276 TNFSF13 CCL23 SFRP1 IL18R1 PCOLCE IFNLR1 NRP2 FURIN SEMA3F F7 PTH1R PGF SMOC2 MILR1 PLXNB2 PRCP CPB1 HSPG2 TSPAN1 NBL1 FLT1 GFRA1 SPINT2 C1QTNF1 IL33R PVR ADM KYNU TINAGL1 DDR1 IL18BP ST6GAL1 C4BPB HSPB6 LRRC25 GP1BA TFF1 ANGPTL4 PRSS2 CD28 CTSZ TLR3 ACP5 CD59 CD99 CHI3L1 NOMO1 CD55 EPHA2 IL17D WNT9A PTN CPA2 NPY LGALS9 TNFRSF10A TNC DCBLD2 QPCT MMP7 SSC5D PLAUR GUSB DCTPP1 VASN ADA2 LGALS3 KLRD1 IL10RB VCAN CA5A IGFBP4 PI3 SMPDL3A IFNL1 MATN2 WARS1 DCN ICAM3 REG1A SCARB2 NOS1 KIR2DL3 EDA2R DKKL1 BTN2A1 IL32 PAEP LILRA2 MCAM EFNA1 SPP1 HYAL1 TNFRSF1B SIGLEC7 MANSC1 LAMP3 CDH15 FGF21 LBP ANGPTL1 SPON1 KLRB1 CD74 SOST GDF15 MFGE8 ADGRG1 IL10RA CXCL17 CDH1 FABP1 CXCL10 IGSF3 APOH CD300LF GDNF PLIN1 PHOSPHO1 CCL2 HS6ST1 CD38 CD70 APOM CA9 RRM2 GALNT3 LTBR

Column: mmc7.xlsx-sheet1-Table_S5_Full_list_of_the_ANOVA_results
Genes (420): CRLF1 RTN4R FLT3LG IL6 TINAGL1 SCGB3A2 FBP1 KLRD1 CD163 GALNT3 PRDX5 MB FOLR3 CPM NADK GHRL AMBP PLAU LGALS4 KLK13 ADGRE2 ART3 IGFBP7 DLL1 PTN CTSB KLK10 IGFBP4 ITGAM IL17D MERTK ACTA2 ST3GAL1 CLEC10A NPTX1 TNFRSF10C NPPC ADAMTS16 ITGA11 CXCL11 LGALS1 FURIN COL9A1 FCN2 IL18BP ITIH3 LTBR PAEP SPOCK1 SPON1 LBP LAIR1 HSPB6 KRT18 CCL25 NCAM2 PGF CCL24 CSF3 ENPP2 OBP2B AGER F7 ADGRG1 ACY1 ADA2 TNFRSF12A CXCL16 SLITRK2 ALDH1A1 IL1RAP GAS6 COLEC12 KIR2DL3 TNFSF10 CD70 RBP5 LILRB4 CD99L2 TFRC HS3ST3B1 CD79B GYS1 PILRA CD8A CTSS WFDC2 PTX3 APOM CA9 SKAP1 FOLR2 TPP1 CLMP PLA2G2A ANGPTL2 IL5RA TCN2 SEMA3F REG1A CD302 IGFBP2 SIGLEC5 MILR1 DKK3 AXL RELT BCAN SDC1 CLEC4C TREM2 IL1RN SPINK1 GZMB FGFR2 PRTN3 HMOX1 CTSL TNFRSF6B TNFRSF10B GPR37 MARCO IGF2R IGFBP6 SLAMF7 HAVCR1 HAVCR2 CCL18 NOTCH1 MLN FOLR1 STC2 PODXL2 CRISP2 IL3RA CRTAC1 IFNLR1 NT5E ISLR2 TIMP1 PILRB IFNG CCL19 CES2 SCLY RNASET2 CRH TNFRSF1B FSTL3 BAIAP2 CTSD ADH4 GH2 THBS2 ANGPTL4 SIGLEC1 SCARB2 CLEC1A CA14 LTA BST2 KLK1 WIF1 CALB2 OSMR XG DCN REG4 LGMN RSPO3 SPON2 CSF1 CXCL17 MSR1 LAMP3 GGH PTS KLK4 SMOC1 CDH15 SPP1 FGF21 EFNA4 TIMP4 LDLR NEFL CST3 CLEC4G WNT9A LEP PLXNB2 TNFSF13 DSG2 MATN2 FASLG TFPI2 GALNT7 SCG3 CGA CXCL12 CD27 CD38 CCN5 C4BPB DNER VMO1 ERBB3 VSIG4 COL4A1 SIGLEC6 NOS3 B4GALT1 MME SEMA4C FABP4 IFNL1 GGT1 C1QA EDA2R CNTN3 THBD IL13RA1 MCAM NELL1 STC1 GSTA1 ENTPD5 RASSF2 IGFBPL1 SFRP1 PHOSPHO1 PLIN1 MMP3 SOST VCAM1 CDH2 PLA2G15 WFDC12 IL34 CKAP4 ACE2 F3 HNMT MANSC1 PLA2G7 IGFBP1 IL33R COMP LTBP2 ASGR1 RTBDN PTPRN2 RRM2 RARRES2 LIFR IL4R CX3CL1 FCGR2A GRN MEPE CLC CD48 CCL27 NBL1 TNF CD74 CD300LF CSTB NCAN TNFRSF11A CRIP2 FLT3 GDF15 CRIM1 PLA2G10 IL15 LILRA5 SEMA4D CD300C MSTN APOH CHGB SLITRK6 JAM2 NCS1 C2 MUC16 PCDH1 FGF23 SFTPD SEMA7A SULT2A1 EPHA2 CLEC6A ANGPTL1 LPO SCARF2 PADI4 TGFBR2 TFF2 GOLM2 ENTPD6 NPDC1 CA5A FCRL5 PCDH17 CTSO CREG1 VTCN1 GSTA3 CCL8 IL15RA LGALS9 SSC5D ICAM1 NCF2 CTSZ PIK3IP1 CCL16 GFAP ACVRL1 SMOC2 CRACR2A VWA1 SIGLEC7 GALNT2 HLA-E PRSS8 NME3 LAG3 FCGR3B INHBC NINJ1 NCR1 LRP11 KYNU FAM3C ST6GAL1 WFIKKN2 DCTPP1 ICAM5 TFF1 GUCA2A FRZB PROK1 GCNT1 LRRC25 SIRPB1 IL18R1 CD300E CCL7 CCL2 IL33 CDCP1 IL22RA1 CD14 NELL2 NOS1 EFEMP1 DPT MUC13 OMD NECTIN2 KRT19 CPE CRNN CXCL9 MMP7 ICOSLG IL12B OSCAR ADM ACP5 SMPD1 MEP1B EFNA1 FAP DPP6 TACSTD2 AGRN HAO1 IL12RB1 TNFRSF11B HSD11B1 SEZ6L PDGFC IFNGR2 FLT1 TFF3 FST TNFSF13B CHI3L1 INPPL1 DCBLD2 AGRP GZMA HSPG2 PCOLCE CPVL LIF ANGPTL7 ERBB4 IL17C FCRL6 TNFRSF1A CES1 CDHR2 SELE CD4 ESM1 LILRB5 MATN3 AGXT CALCA PSPN AFP ITGA5 LY6D PSG1 CXCL10

Column: mmc5.xlsx-Sheet1-Table_S3_Full_list_of_the_analyzed_plasma_proteins
Genes (1454): SOD2 VCAM1 CPVL CLEC4D ENAH BST2 CCL21 CD70 PADI2 CNTN3 ENPP2 DIABLO ACVRL1 HCLS1 TNFRSF13C ITGB1BP2 THOP1 PDGFC ICOSLG SLAMF6 RRM2 ALCAM MAP3K5 ADAMTS8 FHIT C1QA GFRA3 BOC TNFRSF14 PARP1 LSM1 ISLR2 LPO ART3 HGS GBP2 TNC PLXNB3 BAIAP2 GRN MESD CA3 ENTPD2 LY96 PDP1 VASH1 IL19 RSPO1 CCL26 SCAMP3 TXNDC15 BAG3 BRK1 CSF3 CRHBP TXLNA PREB SIRPA CD200R1 GOLM2 USO1 BIRC2 CCL14 OSM LYPD1 OGFR FGFBP1 IL10RB FOXO1 LRPAP1 FST ANXA4 NDRG1 AMY2B SPINT1 SNX9 BCAM CD58 PLA2G15 CTRB1 COL1A1 ITGA5 TACSTD2 KLRB1 CCL16 EGFR GP6 GFRA1 GPR37 NELL2 ITGB1 VPS37A SIGLEC6 SCARF1 MMP9 INPP1 OBP2B RABEPK TPSAB1 COL9A1 FABP6 CD69 CBLN4 ABHD14B TIMP1 PLIN1 FOLR1 HTRA2 AZU1 ATP5PO FGF19 KIFBP BAMBI CPXM1 VNN2 CRADD ANGPTL3 BCR GPKOW ATXN10 SLC39A5 ROR1 ADGRG1 CALB1 VEGFC RASA1 IPCEF1 THPO CNPY4 GSAP FLT4 PIGR CD33 NOS3 VMO1 IL6ST RAB6A MIF LPL CHRDL1 SFRP1 CRIPTO CNTNAP2 NPTX1 BPIFB1 CA1 MILR1 C4BPB CD209 CRLF1 CGA GPA33 CCL4 PLTP TNFAIP8 CD27 FSTL3 HLA-E LRIG1 IGFBP2 ARHGAP1 SH2D1A NPPB PAK4 MFAP3 CD40 CPE STK11 CNDP1 TNFRSF21 CLEC1B TNFRSF6B NCAM2 STIP1 ATG4A APRT BCL2L11 STX8 EPO CDHR5 FAM3B ACOX1 KIR2DL3 DCXR REG1B PRTFDC1 PDCD1LG2 PTS CDH3 PROC ERBB2 KIT TNFSF12 SSC5D FLT1 TNFRSF4 LAP3 MAX TGFBR2 FCER2 CEACAM3 LYN CDKN2D IL17RB TYMP NT5C3A NPTN NOS1 SCG3 PLA2G10 CD244 EPHA10 PDCD5 CDH15 HPGDS TNR PTGDS CCT5 OXT PLAT HSPA1A CPPED1 FXN MMP12 CD8A S100A16 ARSB EFNA1 CCL19 FUCA1 PTPRS PSRC1 CDHR2 PLXNA4 TNXB SPOCK1 SUSD1 CXCL3 IGF2R TANK PLAU CPA1 MLN LTA EREG ROBO1 FLI1 LGALS8 OSMR PILRA TFPI LAIR2 NUDT2 RARRES1 CDHR1 ASAH2 YTHDF3 IL2RA IL24 WARS1 TRIM5 PPP1R12A BID IL2RB GUSB PFDN2 PFKFB2 CA6 PVR NPY SERPINA12 IL16 MPO KLRD1 ERBIN ENPP5 TNFRSF10C ADGRE5 SORCS2 SCARA5 PLA2G7 FABP4 C1QTNF1 CRHR1 LIFR TCL1A GP2 TNFRSF13B FGF5 CCL24 TNFRSF1A TJAP1 MMP8 PRDX3 LTBP2 HS3ST3B1 IGFBPL1 GLB1 CCL28 ACY1 CRTAC1 FGF2 IVD CD14 EPHA1 VTCN1 PON3 FMNL1 CTSV RP2 SNCG ADA DSG3 SIT1 TYRO3 LILRB2 PRCP CSF1 LAT2 NCF2 LTBP3 FKBP1B RANGAP1 ANXA3 AKR1C4 HEXIM1 PRTN3 DPEP2 EIF4EBP1 CXCL12 CCL17 IL13 RWDD1 ICAM5 CANT1 RETN NT5E CR2 TLR3 LIF NBN CORO1A CNST FASLG MEGF10 CD200 BACH1 CXCL16 CDCP1 GSTP1 ICAM4 IFNG SMOC1 IL18RAP PDLIM7 ANGPT2 ZBTB17 CC2D1A TIMP4 EFEMP1 WAS JUN CLTA FCN2 KLB SLITRK2 FUS PLA2G1B RBP2 CTSD CD28 SLC27A4 MAD1L1 MANSC1 WFIKKN1 VSIG4 EIF5A SMARCA2 ALPP KLK14 CEP164 GGA1 LAG3 HGF GGT1 CHAC2 TXNDC5 CXCL17 SRPK2 ACE2 STK4 STX6 CRISP2 TNFSF13 IL5 IL15RA GLO1 DRG2 HYAL1 AREG CRKL ITGB6 CTF1 LAYN DFFA CLEC7A KRT19 FBP1 CDC27 CSTB PON2 GNE NUCB2 CCL22 HMOX1 SERPINB1 IL18R1 PRDX6 CCL20 SLC16A1 IGFBP6 DLL1 ITGB7 NRTN CEP85 ALDH3A1 DKK3 CALCOCO1 GRPEL1 DSC2 PRKAR1A CLIP2 STC2 GGT5 PPME1 ENO1 SERPINA9 GZMH ARNT COPE ESAM SMPD1 MYOC SPINK5 CA5A TGM2 UBAC1 MVK IL1R2 HMBS PPP1R9B TIMD4 RGMA NFKBIE ITM2A ADAMTS15 FKBP4 IDI2 EPCAM TNF ITIH3 SLAMF7 CASP2 EFNA4 CD2AP ATP5IF1 ADCYAP1R1 SHMT1 HPCAL1 RNASET2 MIA GH1 CDNF ATF2 SFTPD TNFRSF12A LHPP SKAP2 AK1 DNPH1 TPMT SF3B4 CEP20 WNT9A RGMB CXCL9 LRRC25 TFF1 EDIL3 PTH1R ANGPTL1 AGR3 CPB1 FADD CD22 SNAP29 TNFRSF9 FLT3LG CTSF CDH17 SOD1 LY75 FUT8 LAMP3 LY6D CNTN1 CDH1 DGKZ B4GAT1 MANF CCN4 CDH5 PECAM1 PLA2G2A ABL1 GFER TBC1D5 PTN AMY2A ENTPD6 OPTC SRC VPS53 OMD LYAR OMG STC1 ADAM22 CD276 PADI4 MDK ITGAV SPRY2 NTRK3 ADAM8 IL12RB1 PAEP WASF1 PRL GALNT3 RBKS DOK2 IL36R NEFL AMIGO2 SPP1 GALNT7 CTSL DNAJA2 MFAP5 CHI3L1 ADGRB3 FEN1 PTPN1 RNASE3 GFOD2 PAMR1 IL11 SPARCL1 TAFA5 CFC1 PSME2 TFPI2 GHRHR IKBKG BCAN GALNT10 CA2 GZMA CTSH LAMP2 CD164 TMPRSS15 SLC39A14 HAO1 NPTXR CLEC6A IFNGR2 SEMA7A CCN5 CD74 PILRB SIAE MAPT SMAD5 RABGAP1L ULBP2 POLR2F PDCD1 PTPN6 IL1R1 LGALS1 NTRK2 PPP3R1 VASN CD163 MOG TFF3 LXN MB MME TIGAR AGRN MATN2 CA14 SIRT2 JCHAIN HARS1 CPA2 MZT1 RUVBL1 DNMBP B4GALT1 TIMP3 PRELP CEACAM5 SFTPA1 IFNL1 IL10RA SCARB2 PRSS8 COL18A1 RHOC DUSP3 PSMG3 NFATC1 DBI NOTCH1 MNDA CD34 CD300C COX5B WFDC2 NMNAT1 DCN XRCC4 AGR2 SERPINE1 CLEC10A DKK4 PNLIPRP2 NFATC3 LEP CCL2 ITGB1BP1 HDGF PAM DAPP1 F9 FCRL1 TBCB CNTN4 ST3GAL1 PDGFA GLOD4 TMSB10 FCGR2B SCG2 ROBO2 CHIT1 CST7 CRACR2A CREG1 TRIAP1 FGFR2 PGF P4HB SPINT2 BIN2 TST SCARB1 MET CLUL1 SDC1 IGSF8 MYO9B KDR BST1 SULT2A1 CXCL11 IL6R SRP14 NUDC CARHSP1 NTF3 IL4R SELPLG ITGAM MRPL46 PLAUR PAG1 IL5RA CD300LG TMPRSS5 DPP7 AGER DDC WFDC12 ACAA1 CD300LF HYOU1 FCGR3B CLSTN2 EGF KLK4 ARTN OLR1 KIRREL2 FAM3C MEGF9 ECE1 GGH PIK3AP1 FES S100A12 YES1 ANGPT1 DNAJB1 MPHOSPH8 IL7 SERPINA11 PTPRF FCGR2A MITD1 NECTIN2 CLPP FYB1 PSIP1 FCRL3 KLK8 COL6A3 STAT5B FLT3 CA9 FGF21 ICAM2 RCOR1 CDSN APLP1 SFTPA2 CXCL6 SORT1 AGRP SUGT1 AARSD1 IL6 ANPEP CDKN1A GP1BA C19orf12 PSMD9 PCDH17 SPINK1 IL32 GCNT1 GDF15 MAP2K6 RAB37 LAMA4 DCTPP1 LACTB2 GPC5 DCTN2 CCL5 PTEN S100A11 SUMF2 LPCAT2 HAGH AHCY CLEC5A ELOA VEGFD L1CAM F11R BGN CA12 CTSC NAAA CLPS PGLYRP1 JAM2 CD5 ATP6V1D TPPP3 LTBR ADH4 ADAMTS13 VCAN ACTN4 FCRL2 CEACAM1 PCDH1 NTF4 SELP HSD11B1 PRTG CD1C AGXT GZMB FOLR3 NPM1 CNTN5 PSPN MFGE8 EBAG9 NAMPT DSG4 PLXDC1 REN CSF2RA PPP1R2 VSTM2L CCL15 UMOD SLIT2 METAP2 CEBPB CLSPN ANGPTL7 RTBDN AFP CD207 PKLR SCGB3A2 KIR3DL1 FOXO3 GH2 GSTA3 CLC SETMAR IGFBP1 APEX1 FOLR2 EGLN1 TNFSF11 STX16 SIRT5 VWF FABP9 TNFSF10 ITGA6 FABP5 MMP3 XPNPEP2 SULT1A1 CERT1 AHSP PSG1 CCL3 IL3RA VWA1 ADGRG2 GKN1 LYPD3 VSIR MDGA1 IL1B FCRL6 CST6 RNF41 TCN2 DDAH1 MASP1 BTN2A1 HBEGF PDCD6 RELT KRT5 CCL25 CXCL5 CRX BTC PTPRM NCAM1 CASP10 LILRB5 TNFRSF11A HS6ST1 ANKRD54 RRM2B ZBTB16 MSLN SERPINB8 AMBN XCL1 CBLIF ENTPD5 CXCL13 SH2B3 HSP90B1 MED18 BSG CETN2 TNFRSF19 CALB2 KCNIP4 LRP1 CTSZ S100P IL17D APOH ASGR1 MMP10 DSG2 NUB1 SPARC CD48 CES3 IGFBP4 PTK7 PI3 VAMP5 IL1A CRIP2 EPHB6 HSPB1 GOPC NME3 CCN3 CCL27 TNFSF14 TGFA KAZALD1 GLRX MPI MAGED1 CHL1 RBP5 COLEC12 TPP1 TNFRSF1B CDON ACP5 GMPR CCN2 LEPR NGF SMOC2 CD93 CLEC4G MUC13 DNAJB8 CA13 DUOX2 VIM PRKRA TARBP2 CELA3A CPM SCP2 HNMT TP53 NDUFS6 CD302 CHMP1A PRKCQ RARRES2 GUCA2A ENG NOMO1 DCTN6 EDA2R PARK7 NCK2 AIF1 VSTM1 STAMBP SESTD1 TBC1D23 ITGB5 GAL NRP2 SUSD2 PNPT1 FURIN SERPINB9 PQBP1 FMR1 PXN TPT1 RIGI TSLP ALDH1A1 NPDC1 KLK10 NOTCH3 PROK1 VAT1 IL20 CRNN CCL13 DLK1 LGMN BAG6 NINJ1 TCL1B SPON2 ING1 ICAM3 IL7R SCRN1 CXCL8 TGFBR3 CXCL14 CCL11 FETUB DCTN1 MMP1 IGFBP3 AXIN1 ANXA11 SSB KLK1 PM20D1 COMT HNRNPK LSP1 STXBP3 ADAM15 ST6GAL1 DKKL1 IL18 PAPPA CHEK2 TNFRSF10A ACP6 PPCDC ADM IRAK4 TXNRD1 MATN3 NBL1 TINAGL1 DBNL PRDX1 IL33 SIGLEC7 KYNU SIGLEC15 CD59 LGALS9 PLIN3 IDUA STK24 FLRT2 AMBP EIF4G1 MEP1B GALNT2 PODXL2 SELE KLK13 GFAP HAVCR2 CRH GPC1 KRT18 DKK1 MAEA CDC37 EPS8L2 TRAF2 SEZ6L GPNMB TIE1 LILRB1 GSTA1 PEBP1 LAT ANXA5 SCGN PTPRN2 LILRA5 CD177 CES1 IL33R CRIM1 FABP2 NRCAM ADAMTS16 CCL7 MAPK9 TEK IL17F GYS1 TFF2 CNPY2 IFNLR1 LBP CTRC HAVCR1 ISM1 AOC3 GBP4 ACTA2 CCL8 EIF4B BAX KYAT1 VTA1 CX3CL1 ANGPTL2 HMOX2 ARG1 PMVK CDH2 PLXNB2 NECTIN4 CD55 USP8 FOSB PPIB IGF1R DPEP1 CD63 GDF2 PRSS2 FAP BLMH LCN2 OSCAR RSPO3 TRIM21 FCAR PPM1A ARID4B SEMA4D GDNF CST5 ARSA LGALS4 THY1 DDR1 PLA2G4A AKT3 BMP6 SPINK4 ATP6V1F LHB CLEC4C INHBC IL4 HSPG2 NSFL1C QDPR NFASC C2 MZB1 MSTN PRKAB1 HSPB6 SLAMF8 METAP1 KEL CLMP SKAP1 ANG DPP10 CD99 AMN ANGPTL4 MGLL SLAMF1 DCBLD2 MAP4K5 TDRKH CCL23 CLEC14A ARHGEF12 IL1RAP PDGFRB APBB1IP PEAR1 AKT1S1 LGALS3 CAMKK1 IL34 LRRN1 CD79B TNNI3 IL22RA1 CD84 IGFBP7 KLK11 CLSTN1 SNAP23 NID2 ITGA11 FIS1 AMFR SERPINB6 FGR ATOX1 SMPDL3A EGFL7 SSC4D WFIKKN2 CXCL1 LDLR EZR SIGLEC5 NUDT5 QPCT TP53INP1 IL1RN TGFBI HK2 CD274 COL4A1 FAS CLEC11A MSR1 CLEC1A CD46 AKR1B1 CEACAM21 SPON1 HEBP1 VWC2 NELL1 SIGLEC9 ERBB3 APP IL15 SAMD9L UXS1 MSMB CHRDL2 S100A4 TBL1X ERBB4 SPINK6 RILP TGFB1 CTSO FKBP7 MERTK SDC4 C2CD2L ACAN PPY CRELD2 SIGLEC10 KITLG ATP6AP2 SCARF2 IL17C GNLY CHGB PDGFB CEP43 THBS2 TBCC THBS4 TNFRSF10B NPPC PRSS27 LILRB4 CA11 CTSB HLA-DRA TACC3 SERPINB5 PODXL LBR F3 COMP VEGFA CTSS CASP1 ILKAP DNER TNFRSF8 CALCA CD6 SCLY SIGLEC1 NID1 SORD PSMA1 DPP4 RAD23B PIK3IP1 IFNGR1 DAG1 F7 MMP13 SOST GLT8D2 BANK1 CDH6 CA4 IL13RA1 DPP6 LY9 LTO1 NCS1 FCRL5 LTA4H IQGAP2 CXADR MEPE GAS6 F2R WWP2 LILRA2 CCN1 ICA1 TFRC PSME1 GRAP2 ANXA10 PCOLCE BLVRB SEZ6L2 ADGRE2 FKBP5 CD160 EPHX2 ESM1 TREML2 CD83 PLPBP RTN4R CXCL10 PTX3 SIRPB1 CEACAM8 REG4 DPT MTPN REG3A GRK5 TSHB CD4 CKAP4 CASP8 ARHGAP25 EPHB4 CASP3 INPPL1 CCL18 FRZB BTN3A2 AIFM1 REG1A DAB2 FCRLB FXYD5 SEPTIN9 GCG CD109 NRP1 SCGB1A1 CNTN2 CLEC4A PBLD THBD ICAM1 IL20RA RAB6B ODAM FGF23 BMP4 PVALB IL12B PRDX5 KRT14 AOC1 DPY30 MCAM GFRA2 MAVS TREM2 IDS NADK METAP1D IL2 OGN IKZF2 CES2 AXL CCDC80 TIA1 MCFD2 SEMA3F CCS IL17A NXPH1 DTX3 LAIR1 IGSF3 WIF1 CRTAM ERP44 CD99L2 GHRL MSRA KLK6 MGMT MARCO FABP1 LEFTY2 IL18BP SLITRK6 IL10 ENO2 STX4 KLK12 ADA2 TBC1D17 NCAN SMAD1 LRP11 RET DRAXIN IL17RA PDGFRA NCR1 MMP7 ENPP7 RASSF2 DECR1 NCLN TNFRSF11B PCSK9 CAPG CD40LG WASF3 EPHA2 ITGB2 CST3 TNFSF13B PHOSPHO1 IMPA1 LYPD8 CGREF1 RGS8 APOM CD300E DARS1 MPIG6B SEMA4C CD38 CIAPIN1 IRAG2 MUC16 IRAK1 XG HBQ1 TSPAN1 ADAM23 EDAR

Column: mmc9.xlsx-Sheet1-Table_S7_Comparison_between_COVID-19_patients_and_healthy_individuals
Genes (234): RASSF2 IL33R LAG3 MERTK TNFSF10 DLL1 TCN2 PLXNB2 C1QA TFPI2 PLAU COL4A1 CD48 IL15 PRDX5 ENTPD5 GALNT3 LGALS9 TINAGL1 HS3ST3B1 CTSZ HNMT IL6 PLA2G10 CLEC4G CXCL10 FRZB INPPL1 ITGA11 HMOX1 LTA VCAM1 SLITRK2 HSPB6 DKK3 PCDH17 CTSL IL15RA TPP1 HSD11B1 IL4R PADI4 IL17C NCR1 VWA1 LIFR CCL25 KRT18 STC1 NOTCH1 CD14 SMOC1 WNT9A IL18R1 SIGLEC7 PILRA FOLR2 GYS1 SEMA7A SEMA4D SCARB2 PLA2G2A FAP KYNU TFRC TNFSF13B GRN CRLF1 TNFRSF1B SPP1 IL18BP NCAN CXCL17 CES2 MUC13 CXCL9 ACVRL1 GZMB CD74 KLRD1 FCRL5 FBP1 GALNT2 LAMP3 MB NELL1 CRACR2A FCN2 LTBP2 DCN KRT19 CES1 ERBB3 THBS2 PTS IL33 EFNA1 ANGPTL2 FURIN TNFRSF10C CDCP1 SIGLEC1 DNER CTSS TNFSF13 SKAP1 PLA2G15 EFNA4 FCRL6 CKAP4 CD300E VMO1 CD300C CSF1 IL13RA1 ST3GAL1 ITIH3 PTN OSMR CD79B LGMN SIRPB1 TNFRSF1A CLEC4C CALCA ASGR1 FST BST2 GPR37 ESM1 SULT2A1 ADM CCL2 IFNG OMD CD8A CXCL11 GDF15 C2 NCF2 NADK OSCAR ST6GAL1 CPE SMPD1 NOS1 CXCL16 CRH TNF IL34 TNFRSF11B PLIN1 CCL8 INHBC CSF3 GZMA CLC PGF IFNL1 AXL LBP IL22RA1 TIMP1 CX3CL1 ANGPTL4 ANGPTL1 GCNT1 FASLG CCL24 ADA2 EPHA2 HLA-E AGRP FLT1 ADGRE2 LILRA5 MATN3 IL12RB1 RNASET2 SIGLEC5 C4BPB IL1RN AGRN LPO GALNT7 SLITRK6 MILR1 B4GALT1 GAS6 ADH4 PDGFC SEMA3F CCL19 CTSD LTBR PTX3 CLEC1A TACSTD2 CD4 CPVL SCGB3A2 IFNGR2 PRTN3 SEMA4C LIF SCG3 TNFRSF6B ADGRG1 SIGLEC6 CLEC10A CREG1 CTSO ICOSLG PILRB ICAM1 VSIG4 IGFBP7 STC2 SLAMF7 MATN2 CA5A NME3 GGH WIF1 CLEC6A IFNLR1 SPOCK1 RRM2 CCL7 CST3 ENTPD6 CRIM1 LILRB4 IL12B

Column: mmc8.xlsx-Sheet1-Table_S6_Comparison_of_the_differentially_expressed_proteins_in_mild-to-moderate_and_severe_COVID-19_patients
Genes (235): IL22RA1 NCAN NOS1 PADI4 CRLF1 CPE IL15 TIMP1 CES2 SIGLEC1 DLL1 FCN2 OSMR CCL24 GGH DKK3 BST2 SKAP1 CA5A SMOC1 ESM1 FCRL6 IL18R1 SPOCK1 LGALS9 PLA2G2A CD79B TINAGL1 CXCL16 LAG3 CXCL9 STC2 IL13RA1 CTSL C4BPB PCDH17 MUC13 OSCAR TCN2 PTN ANGPTL2 SMPD1 NADK CPVL TNF RRM2 IL4R IL18BP SEMA7A AGRN THBS2 HS3ST3B1 SCG3 PLXNB2 IL33 CRH CSF3 DCN CDCP1 HSD11B1 CCL19 LILRB4 MATN2 FLT1 TFPI2 CD300E PLAU FASLG KLRD1 LTA ST6GAL1 SLITRK6 CXCL10 TNFSF10 NCR1 CREG1 CD74 CTSZ CLEC6A CXCL11 AGRP VSIG4 SCGB3A2 PTS VMO1 TNFRSF1B HSPB6 TPP1 IFNG SPP1 ICOSLG LIF CLEC4G IL15RA MERTK EPHA2 TNFRSF1A SCARB2 STC1 FRZB IGFBP7 LPO MB B4GALT1 GDF15 CSF1 CD14 TNFRSF6B DNER CALCA NELL1 PDGFC TNFRSF11B ADGRE2 CST3 IFNL1 IL12B CES1 HNMT GAS6 KRT19 LILRA5 TNFRSF10C IL33R CD300C NCF2 C1QA PLA2G10 GPR37 CLC SULT2A1 SIGLEC6 MATN3 KYNU IFNLR1 FOLR2 GRN ERBB3 HMOX1 LAMP3 KRT18 IL12RB1 CCL25 ADH4 TFRC RNASET2 CKAP4 GYS1 PTX3 PILRB LIFR ADM SIGLEC5 MILR1 IL17C IL1RN PGF CLEC4C PRTN3 CRACR2A CLEC1A CCL8 INHBC IL6 CCL7 GALNT7 VWA1 LBP ICAM1 GZMB CRIM1 NOTCH1 SLITRK2 CD8A IFNGR2 ST3GAL1 SEMA4D VCAM1 WIF1 EFNA4 CX3CL1 ACVRL1 TACSTD2 SEMA4C CTSD SEMA3F PLA2G15 CTSO RASSF2 TNFSF13B INPPL1 IL34 COL4A1 SIRPB1 ANGPTL1 C2 AXL PILRA ADGRG1 WNT9A EFNA1 SLAMF7 FCRL5 TNFSF13 OMD ITIH3 HLA-E ASGR1 GALNT2 LTBR FST CTSS FBP1 CD48 GALNT3 PLIN1 ENTPD5 ADA2 LTBP2 CLEC10A GCNT1 ANGPTL4 GOLM2 NME3 CXCL17 CCL2 ITGA11 PRDX5 FURIN LGMN FAP CD4 SIGLEC7 GZMA ENTPD6
